Gene lists read by software from the paper's tables and supplementary files (Rummagene). Names were converted to human gene symbols, whatever the organism studied; row order is not kept.

Genes (6): COMT, GABRA6, GRIK4, HTR2A, HTR2C, MTHFR
Column: jpm-12-01524.nxml--PHARMACODYNAMIC_GENES

Paper: PMC9503866
